Paper: PMC11179922
Source: Rummagene, which extracts columns of genes from supplementary tables. Genes are given as human symbols even where the study used another organism, and not in the table's order.

Column: JAH3-13-e033410.nxml-Table_2-Short_name
Genes (34): ALDH1A1, AMY2A, AMY2B, ANGPTL2, APCS, ATP1B1, ATP5F1A, B4GALT1, BKGD, COL15A1, COL6A1, CPE, DNASE1, EGF, HMCN1, HR, HSPD1, ICOSLG, IGFALS, KIF3A, LRRC19, MAGEA4, MAN1A1, MBD1, MELTF, PGK1, PLAU, PROZ, QPCT, SERPINA5, SLC12A3, SLC2A5, XPNPEP2, ZG16B

Column: JAH3-13-e033410-s001.pdf-0-Short_name
Genes (7): ALDH1A1, AMY2A, AMY2B, ANGPTL2, APCS, ATP1B1, ATP5F1A

Column: JAH3-13-e033410-s001.pdf-1-B4GALT1
Genes (9): BKGD, COL15A1, COL6A1, CPE, DNASE1, EGF, HMCN1, HSPD1, ICOSLG

Column: JAH3-13-e033410-s001.pdf-3-IGFALS
Genes (8): KIF3A, LRRC19, MAGEA4, MAN1A1, MBD1, MELTF, PGK1, PLAU

Column: JAH3-13-e033410-s001.pdf-4-Prostasin
Genes (7): PROZ, QPCT, SERPINA5, SLC12A3, SLC2A5, XPNPEP2, ZG16B

Column: JAH3-13-e033410-s001.pdf-6-Short
Genes (21): ALDH1A1, AMY2A, AMY2B, ANGPTL2, APCS, ATP1B1, ATP5F1A, B4GALT1, BKGD, COL15A1, DNASE1, EGF, HSPD1, ICOSLG, MAGEA4, MBD1, PGK1, PLAU, QPCT, SLC2A5, ZG16B

Column: JAH3-13-e033410-s001.pdf-7-Short
Genes (13): AMY2B, APCS, ATP1B1, B4GALT1, COL15A1, EGF, HSPD1, ICOSLG, IGFALS, PLAU, QPCT, SLC2A5, ZG16B

Column: JAH3-13-e033410-s001.pdf-9-Short_name
Genes (15): ALDH1A1, AMY2A, ANGPTL2, ATP1B1, B4GALT1, COL15A1, COL6A1, DNASE1, EGF, HSPD1, PLAU, PRSS8, QPCT, SLC2A5, ZG16B

Column: JAH3-13-e033410-s001.pdf-10-PGK1
Genes (21): ALB, APCS, ATP5F1A, ATRN, BKGD, CPE, GSTM3, HMCN1, HP, IGFALS, KIF3A, LRRC19, MAGEA4, MBD1, MELTF, PDCD1LG2, PROZ, SERPINA5, SLC12A3, TCN2, XPNPEP2

Column: JAH3-13-e033410-s001.pdf-11-Short_name
Genes (13): ALDH1A1, AMY2A, AMY2B, ANGPTL2, B4GALT1, COL15A1, DNASE1, EGF, HSPD1, ICOSLG, PLAU, SLC2A5, ZG16B

Column: JAH3-13-e033410-s001.pdf-12-Unnamed_1
Genes (13): APCS, ATP1B1, ATP5F1A, COL6A1, CPE, HMCN1, IGFALS, LRRC19, MAN1A1, MELTF, PGK1, PROZ, QPCT

Column: JAH3-13-e033410-s001.pdf-13-Unnamed_1
Genes (6): BKGD, MAGEA4, MBD1, SERPINA5, SLC12A3, XPNPEP2
